Paper: PMC10154608
Source: Rummagene, which extracts columns of genes from supplementary tables. Genes are given as human symbols even where the study used another organism, and not in the table's order.

Column: fimmu-14-1148359.nxml--Target_gene
Caption: miR-2355-3p (133), and miR-186-5p (134) that stimulate their target protein expressions, as shown in **Table 1**  Functional characterization of the miRNAs in AA patientsIL2RA/STX17/TNXBFOXP3TP53MIR17HGVEGF–AC9SH2D1AIL2RAFOX01
Genes (6): ADCY9, FOXP3, IL2RA, SH2D1A, TP53, VEGFA
